Paper: PMC6743779 (part 3 of 3)
Source: Rummagene, which extracts columns of genes from supplementary tables. Genes are given as human symbols even where the study used another organism, and not in the table's order.

Column: pcbi.1007348.s008.xlsx-All_Cluster_Identities-J1
Caption: terms. Full lists of the proteins in each cluster are available as part of **S1 Data**  Full lists of the proteins in each cluster.(XLSX)  Click here for additional data file
Genes (95): ACAA2, ACSS3, AKAP1, ALDH5A1, APBB2, ASTE1, ATP5IF1, ATP5ME, ATP5MF, ATP5MG, ATP5MGL, ATP5MJ, C5orf63, CARD19, CCDC191, CCM2, CHCHD3, COA3, COX17, COX20, COX5B, CS, DCAF5, DDX49, ETFA, ETFB, EXOSC8, FAM181B, FASTKD4, FDXR, GCDH, GLUD1, GLUD2, GRPEL2, GRSF1, GTPBP8, HSPA9, ICA1L, IDH3A, KCTD18, KGD4, LRPPRC, MAVS, MBOAT1, MDH2, MMAB, MRPL12, MRPL23, MRPL47, MRPS28, NDUFAF2, NIPSNAP2, NLGN2, NME7, NSG1, OCIAD1, OCIAD2, P4HA2, PCK2, PDP2, PGAM5, PGAP4, PHB2, PILRB, PJVK, PLAAT2, PLAAT3, PLEKHO1, RICTOR, SACK1F, SAMM50, SFXN1, SLC25A13, SLC25A31, SLC25A4, SLC25A5, SLC25A6, SLC39A3, SMIM12, SPMIP5, TIMM10, TIMM23, TIMM44, TMCO6, TMEM144, TMEM18, TOMM20, TOMM5, TOMM70, TRAP1, TTC27, TUFM, VPS26C, ZNF200, ZNF862

Column: pcbi.1007348.s008.xlsx-All_Cluster_Identities-K
Caption: terms. Full lists of the proteins in each cluster are available as part of **S1 Data**  Full lists of the proteins in each cluster.(XLSX)  Click here for additional data file
Genes (108): ABCB8, ACSBG1, ACTRT3, ADAMTS7, ADAT2, AGAP2, ALAS1, ANKRD52, AQP3, ARFGEF1, ARFIP1, ARHGAP15, ATP2C1, ATP6V1A, AURKAIP1, BET1L, BHLHA15, BMAL1, BRSK2, C20orf96, C5orf15, C9orf85, CALML4, CCDC159, CCDC25, CD72, CDH17, CERT1, CLINT1, CLSTN2, COA4, COA7, COPS9, CTDSPL, CUX1, DHRS7, ERICH5, FAAP24, FAM184A, FASTK, FOXN4, GGA1, GGA3, GPR107, HIVEP1, IL17RD, IRF1, IZUMO4, JAKMIP2, KCNH3, KLF5, LAPTM4A, LATS1, LGALS2, LYPD5, MBTPS2, MPLKIP, MYL3, MYRIP, NEO1, NHSL3, PKMYT1, PLEKHA8, PLK2, PNMA6A, PPP2R3C, PRR36, PUS10, QSOX2, RABGAP1L, RBM47, RFC3, RFC5, RPS6KA6, RUSF1, SEMA3E, SHROOM1, SIAH1, SLC25A22, SLC35F6, SMPDL3A, SOCS4, SPOCK3, SRPK1, STARD3NL, SUCLG2, SYAP1, TLR5, TM2D2, TM4SF5, TMSB4X, TRABD, TRIM14, TRIM44, TRMT10C, TTC32, UBA7, UBASH3A, USP33, USP8, WDR88, ZBED5, ZG16B, ZNF25, ZNF461, ZNF569, ZNF710, ZUP1

Column: pcbi.1007348.s008.xlsx-All_Cluster_Identities-L
Caption: terms. Full lists of the proteins in each cluster are available as part of **S1 Data**  Full lists of the proteins in each cluster.(XLSX)  Click here for additional data file
Genes (2387): A4GALT, AACS, AANAT, AARD, AARS1, AARS2, ABAT, ABCA12, ABCA13, ABCA8, ABCA9, ABCB11, ABCB9, ABCD3, ABCG1, ABCG2, ABHD10, ABHD14A, ABHD14A-ACY1, ABHD6, ABI1, ABT1, ACAP1, ACAP2, ACBD7, ACE, ACHE, ACKR4, ACOT11, ACOT13, ACOX2, ACOX3, ACP5, ACTA2, ACTN1, ACTR1A, ACTR1B, ACVR1B, ACVR2A, ADAM15, ADAM17, ADAM19, ADAM28, ADAM32, ADAM33, ADAMTS15, ADAMTS2, ADAMTS3, ADAMTS9, ADAMTSL2, ADAMTSL3, ADAMTSL5, ADCK2, ADCY1, ADCY7, ADCYAP1R1, ADGRB2, ADGRE2, ADGRV1, ADH7, ADHFE1, ADIRF, ADORA1, ADORA2B, ADPGK, ADRA1B, ADRB2, AFF1, AFP, AGK, AGMO, AGPAT2, AGPAT4, AGR3, AGTR1, AHSG, AIFM2, AIG1, AIRIM, AK3, AKAP9, AKR7A3, AKT1S1, ALDH7A1, ALK, ALOX12B, ALPK2, ALS2, AMBRA1, AMFR, AMH, AMIGO2, AMN1, AMOTL2, ANAPC13, ANAPC4, ANGPTL2, ANK2, ANKFY1, ANKH, ANKRD13B, ANKRD16, ANKRD2, ANKRD26, ANKRD27, ANKRD33B, ANKRD34C, ANKRD6, ANKRD7, ANO6, ANO9, ANPEP, ANTKMT, ANTXR1, ANXA2R, AP1M2, AP1S3, AP2A1, AP2A2, AP2B1, AP2M1, AP3S1, AP3S2, AP4B1, AP4S1, APBA1, APC2, APLP2, APOA1, APOA4, APOB, APOBEC3C, APOD, APOE, APOL3, APOL4, APOM, APPL1, AQP4, AR, ARCN1, ARFGEF2, ARFRP1, ARHGAP20, ARHGAP21, ARHGAP24, ARHGAP30, ARHGAP4, ARHGDIG, ARHGEF10L, ARHGEF15, ARHGEF25, ARHGEF33, ARHGEF37, ARHGEF9, ARIH1, ARL1, ARL15, ARL4D, ARLN, ARMC7, ARMH3, ARMH4, ARPIN-AP3S2, ARRB2, ARSB, ARSD, ARSI, ARSJ, ARSK, ARSL, ART4, ARV1, ASAH2, ASAH2B, ASAP1, ASB16, ASB5, ASGR1, ASGR2, ASIC1, ASIP, ASNSD1, ASPH, ASPNAT, ASTN1, ATAD3C, ATG5, ATG9A, ATL3, ATP11A, ATP11B, ATP13A1, ATP2C2, ATP5MF-PTCD1, ATP5PO, ATP6V0B, ATP6V0D2, ATP7B, ATP8A1, ATPAF1, ATPAF2, AUNIP, AXIN1, AZIN1, B3GAT1, B4GALT2, B4GALT4, BAMBI, BARX2, BBS1, BCAS1, BCKDK, BCL2L1, BCL2L12, BCL2L14, BCL6B, BDH2, BGN, BHLHE40, BICD1, BIRC5, BIRC6, BIRC7, BLOC1S3, BLTP3B, BLVRA, BMP2, BMX, BNIP1, BORCS6, BORCS8, BPHL, BPIFB2, BRAF, BRAP, BRICD5, BSG, BTBD7, BTG4, BTN2A2, BZW1, C11orf91, C12orf75, C16orf95, C18orf32, C18orf63, C19orf18, C19orf25, C19orf81, C1QTNF12, C1QTNF3, C1QTNF7, C1orf53, C22orf23, C2CD4C, C2CD5, C2orf76, C2orf80, C3orf38, C3orf70, C4orf36, C5orf22, C6orf118, C6orf47, C8G, C8orf33, CA10, CA14, CA9, CAAP1, CAB39L, CACNA1A, CACNA2D2, CACNB3, CACNG4, CADM1, CALB1, CALHM5, CALN1, CAMK1, CAMK2A, CAMK2B, CAMK2D, CAMLG, CAMSAP2, CAPN12, CAPN6, CAPNS2, CARD10, CARD16, CARF, CASD1, CASKIN2, CASP10, CASP9, CAT, CAV1, CAVIN3, CBLN4, CBS, CCDC120, CCDC13, CCDC14, CCDC146, CCDC167, CCDC169-SOHLH2, CCDC184, CCDC190, CCDC63, CCDC66, CCDC68, CCDC71L, CCDC74A, CCDC74B, CCDC83, CCDC9, CCDC93, CCHCR1, CCL2, CCN6, CCNE1, CCNF, CCNI, CCNJ, CCNYL1, CCPG1, CCR10, CCR7, CCZ1, CCZ1B, CD14, CD226, CD24, CD248, CD274, CD34, CD36, CD4, CD47, CD55, CD63, CD68, CD74, CD82, CD83, CD8B, CD9, CD93, CD99, CDC25B, CDC42BPG, CDC42EP3, CDC42SE1, CDC6, CDCA3, CDH1, CDH12, CDH13, CDH15, CDH2, CDK18, CDK5RAP2, CDKAL1, CDPF1, CEACAM18, CEACAM5, CELA3A, CELA3B, CELF6, CELSR1, CEMIP2, CENPM, CEP135, CEP164, CEP192, CEP250, CEP290, CEP295NL, CEP350, CEP43, CEP83, CERK, CES4A, CETN3, CFAP20DC, CFAP251, CFAP298, CFAP53, CFAP96, CFB, CFD, CFH, CFHR1, CGAS, CGB1, CGB2, CGB3, CGB5, CGB7, CGB8, CGNL1, CHCHD2, CHCHD4, CHGA, CHGB, CHIC1, CHIC2, CHMP2B, CHN1, CHPT1, CHRM4, CHRNA5, CHST12, CHST14, CHST2, CHST3, CHURC1, CISD1, CITED4, CKLF, CLASP2, CLCA2, CLCF1, CLCN2, CLCN4, CLDN14, CLDN23, CLDN7, CLDN9, CLEC11A, CLEC14A, CLEC2D, CLIC2, CLIP1, CLIP4, CLN6, CLNK, CLPSL2, CLPTM1, CLTC, CLTCL1, CLUH, CLYBL, CMC4, CMTM4, CMTM5, CMTM7, CNN1, CNNM2, CNOT1, CNOT6, CNOT6L, CNPY2, CNPY4, CNST, COA5, COBLL1, COCH, COG2, COG5, COL10A1, COL11A1, COL14A1, COL15A1, COL16A1, COL17A1, COL18A1, COL21A1, COL25A1, COL26A1, COL4A1, COL4A2, COL4A3, COL4A5, COL8A1, COL8A2, COL9A2, COLEC12, COLGALT1, COLQ, COMMD10, COMP, COQ4, COQ8A, COQ8B, COQ9, CORO6, COX16, COX6A1, COX6C, COX7A2L, COXFA4, COXFA4L2, CPEB1, CPLANE1, CPLX1, CPLX2, CPM, CPNE2, CPOX, CPT1C, CRB1, CREB3, CRK, CROCC, CSAG1, CSAG2, CSAG3, CSF2, CSF2RB, CSMD1, CSNK1A1, CSNK1A1L, CSNK1G2, CST3, CTBP2, CTDNEP1, CTNNBIP1, CTNS, CTSA, CTSB, CTSC, CTSH, CTSZ, CUL9, CUTA, CXADR, CYB5A, CYB5R2, CYBRD1, CYCS, CYFIP2, CYP19A1, CYP1B1, CYP27C1, CYP2D6, CYP4B1, CZIB, D2HGDH, DAB1, DAB2, DACT3, DAD1, DAG1, DAND5, DAP, DAPK1, DAPK2, DAPK3, DARS2, DBH, DBT, DCAF10, DCAF15, DCC, DCP1A, DCP1B, DCTN2, DDC, DDO, DDR2, DDX59, DDX6, DDX60, DEDD2, DEGS1, DENND11, DENND3, DENND5A, DENND6A, DERL3, DESI2, DGKA, DGKD, DHDDS, DHDH, DHRS4, DHRS4L2, DHTKD1, DHX29, DICER1, DIXDC1, DKK2, DKKL1, DLG1, DLG2, DLG5, DLK1, DMAC2, DMGDH, DMRTA1, DMRTA2, DNA2, DNAAF19, DNAAF3, DNAH14, DNAJA3, DNAJB13, DNAJC13, DNAJC18, DNAJC21, DNAJC22, DNAJC5B, DNASE1, DNASE1L2, DNM2, DNM3, DNPEP, DOK5, DPH5, DPP7, DPT, DPY19L1, DPY19L4, DRAM2, DRC2, DSC3, DSEL, DSG2, DSP, DTD2, DTNA, DTNB, DTX4, DUS2, DUS4L, DUSP15, DYM, DYNC2LI1, DYRK1B, DYRK4, DZIP3, E2F8, EBAG9, ECHDC1, ECI2, ECSCR, EDA, EDA2R, EDC3, EDC4, EDEM1, EDEM3, EEA1, EEF2KMT, EFCAB11, EFEMP1, EFHD1, EFHD2, EFL1, EFNA5, EFR3A, EGFL8, EHD1, EIF1AD, EIF2B3, EIF3K, EIF4E3, EIF4ENIF1, EIF5A2, ELAPOR1, ELAPOR2, ELMO2, ELMO3, ELN, ELOC, ELOVL1, EMC4, EMC9, EML2, EML6, ENC1, ENOX1, ENPEP, ENPP6, ENTPD6, EPB41L4B, EPCAM, EPHX2, EPN2, EPN3, EPOR, EPS15L1, EPS8L3, ERAP2, EREG, ERG28, ERI1, ERMARD, ERV3-1, ESPL1, ESPN, ETFRF1, ETHE1, EVI5, EVL, EXD3, EXOC2, EXOC3L1, EXT2, F11, F2RL1, F3, F7, FA2H, FABP2, FABP3, FAF2, FAM149A, FAM151A, FAM162A, FAM167A, FAM177A1, FAM187A, FAM193A, FAM216A, FAM220A, FAM228B, FAM234A, FAM241A, FAM3B, FAM3C, FAM43B, FAM76A, FAM78A, FAM78B, FAM86B1, FAM86B2, FAM8A1, FAR1, FARP2, FBF1, FBLIM1, FBLN1, FBLN2, FBLN5, FBLN7, FBP1, FBP2, FBXL14, FBXL22, FBXL8, FBXO45, FBXW4, FBXW5, FBXW8, FBXW9, FCGBP, FCHO2, FCSK, FDXACB1, FERMT3, FFAR4, FGD4, FGD6, FGF11, FGFR3, FGFRL1, FHIP1A, FHIP1B, FIBCD1, FIG4, FILIP1L, FKBP10, FKBP11, FKBP1B, FKBP2, FKBP9, FLG, FLRT3, FLVCR1, FMC1, FN3K, FNBP1L, FNTA, FOCAD, FOLR1, FOSB, FPGT, FPGT-TNNI3K, FRAT1, FREM2, FRMD1, FRMD3, FRMD4A, FRS2, FSD1L, FSTL3, FTCDNL1, FTL, FTO, FURIN, FUT4, FUT6, FUT7, FUZ, FXYD2, FXYD6-FXYD2, FYCO1, FYN, GAB1, GAB2, GABARAP, GABARAPL1, GAD1, GADD45GIP1, GAK, GAL, GALNT15, GALNT3, GALNT4, GALNT7, GALNT9, GARNL3, GAS6, GASK1A, GATB, GATD3, GATM, GBF1, GCG, GCGR, GCKR, GCM1, GCSH, GDF15, GDI1, GDNF, GDPD5, GDPGP1, GEMIN4, GFAP, GFPT2, GFRA1, GFRA2, GGA2, GGT1, GHITM, GIMAP1, GIMAP1-GIMAP5, GIPC1, GIT2, GJA1, GJB2, GJB3, GJB6, GKAP1, GLB1, GLIS2, GLS, GLT8D2, GLTP, GLTPD2, GLYATL2, GMPS, GNB1L, GNG12, GNL1, GNPTAB, GOLGA1, GOLGA8A, GOLGA8B, GOLPH3, GOLT1B, GORASP1, GORASP2, GPAM, GPAT2, GPC4, GPC6, GPHN, GPHRA, GPHRB, GPR108, GPR137C, GPR160, GPR17, GPR174, GPR180, GPR65, GPRC5C, GPSM1, GRAP, GRAPL, GRINA, GRK2, GRK4, GRK6, GRM7, GRN, GSAP, GSDMA, GSDMC, GSKIP, GSPT2, GSTA1, GSTA2, GSTA3, GSTA5, GSTM1, GSTM2, GSTM4, GSTM5, GTPBP2, GTPBP3, GTPBP6, GUCA1C, GUCY2C, GULP1, GUSB, GYG1, HACL2, HADHA, HAL, HAPLN1, HAS1, HAUS4, HAVCR1, HAX1, HBB, HBD, HBE1, HBG1, HBG2, HBQ1, HCST, HDAC8, HDHD2, HEATR6, HEBP1, HECTD4, HEG1, HEMK2, HEPACAM, HEPN1, HERC2, HERC3, HFM1, HHAT, HHIPL2, HIC1, HID1, HILPDA, HLA-A, HLA-DMA, HLA-DPA1, HLA-DQB1, HLA-E, HMBS, HMGCS2, HMOX2, HOXB6, HPDL, HPS3, HPS4, HS2ST1, HS3ST1, HSCB, HSD17B3, HSD17B4, HSD3B7, HSPA12A, HSPA1A, HSPA1B, HSPA1L, HSPA2, HSPA6, HSPA8, HSPBAP1, HSPD1, HTN3, HTR1B, HTRA1, HTRA2, HTRA3, HYDIN, HYKK, IARS1, IBA57, ICAM1, ICAM2, ICOSLG, IDH1, IDNK, IDUA, IFFO2, IFI30, IFIT1, IFIT2, IFIT3, IFIT5, IFRD1, IFT172, IFT46, IGF1R, IGFBP1, IGFBP5, IGFBP7, IGFL4, IGFLR1, IGIP, IKBIP, IL11, IL16, IL20RA, IL20RB, IL2RG, IL33R, IL6, IL6ST, IMMT, INHA, INHBE, INMT, INPP1, INPP4B, INPP5D, INSIG1, INSR, INTS6L, IQCC, IQGAP2, IRAK1BP1, IRAK2, IRAK3, IREB2, IRGQ, IRS2, IRX1, IRX3, IRX6, ISL2, ISLR, ISOC2, IST1, ITGA4, ITGB1BP2, ITIH2, ITIH4, ITIH5, ITM2B, ITPA, ITPKA, ITPR1, ITPR3, ITPRIP, ITPRIPL2, IVL, IYD, JADE1, JAG2, JAGN1, JAM3, JCAD, JUP, KANK1, KANK3, KAT14, KCNA10, KCNAB3, KCNG3, KCNH1, KCNJ15, KCNJ16, KCNK7, KCNQ5, KCNRG, KCNS3, KCNT2, KCTD12, KCTD4, KCTD8, KDF1, KDR, KIAA0319, KIAA0319L, KIF18B, KIF5C, KIFC1, KISS1, KIT, KITLG, KLF7, KLHL12, KLHL15, KLHL21, KLHL22, KLHL30, KLHL36, KLK8, KLRC1, KLRC2, KLRC3, KLRG1, KLRK1, KPNA5, KRIT1, KRT13, KRT20, KRT222, KRT25, KRT34, KRT5, KRT6A, KRT6B, KRT6C, KRT80, L2HGDH, LAMC2, LAMP3, LAMTOR4, LANCL2, LANCL3, LAPTM4B, LARS1, LATS2, LAYN, LBX2, LCMT2, LCN2, LCP1, LCTL, LDAF1, LDLRAD3, LEMD1, LEMD3, LEPR, LEPROT, LGALS4, LGALS8, LGI2, LGI4, LHB, LHFPL4, LHX6, LIMD2, LIMS2, LINGO1, LINGO3, LIPE, LIPT2, LIX1, LIX1L, LMF2, LMLN, LMNTD2, LMO7, LMX1A, LNX1, LOC102723553, LOC102724560, LOXL1, LOXL4, LPAR3, LPAR6, LPL, LPXN, LRAT, LRFN2, LRIF1, LRP11, LRP1B, LRP2, LRRC1, LRRC15, LRRC24, LRRC32, LRRC37A, LRRC37A2, LRRC37A3, LRRC4, LRRC43, LRRC4C, LRRC63, LRRC69, LRRK2, LSAMP, LSM1, LSM14A, LSM14B, LSM4, LSM6, LSS, LTB, LTBR, LTK, LURAP1, LY75, LY96, LYL1, LYPD3, LYPD6, LYSET, LZIC, LZTFL1, LZTS3, MACC1, MAGEA10, MAGEC1, MAGI3, MAIP1, MAL, MALT1, MAN1A2, MAN1B1, MAN2A1, MAN2A2, MANBA, MANEAL, MAP1LC3C, MAP3K15, MAP6D1, MAPK11, MAPK8IP1, MAPK8IP3, MARCHF3, MARCO, MARVELD2, MARVELD3, MASP2, MAST1, MAST2, MB21D2, MBOAT4, MCAM, MCAT, MCCC2, MCMDC2, MDH1, MDK, MEA1, MED17, MED20, MEIOC, MEMO1, MERTK, METTL13, METTL8, MEX3A, MEX3C, MFN1, MFNG, MGAM2, MGARP, MGAT2, MGAT4A, MICB, MICU1, MIEF1, MIGA2, MIPEP, MITD1, MKKS, MKRN2OS, MLX, MMAA, MMD, MMP10, MMP14, MMP2, MMP3, MMRN1, MMRN2, MOCS1, MOSPD3, MOV10, MOXD1, MPC1, MPI, MPIG6B, MPO, MPP2, MPP4, MPV17L, MPZL1, MPZL2, MPZL3, MREG, MRGPRF, MROH2A, MRPL11, MRPL14, MRPL17, MRPL19, MRPL20, MRPL22, MRPL36, MRPL37, MRPL50, MRPL51, MRPL55, MRPS10, MRPS11, MRPS21, MRPS24, MRPS25, MRPS26, MRPS34, MRPS5, MSC, MSH5, MSL2, MSMP, MSS51, MTAP, MTARC1, MTERF1, MTFP1, MTFR1L, MTFR2, MTHFD1L, MTMR1, MTMR2, MTMR9, MTOR, MTSS2, MTTP, MTUS2, MTX3, MUC5AC, MUC5B, MVP, MYH11, MYLK, MYO16, MYO1C, MYO1D, MYO3A, MYO9A, MYOM3, MYT1L, MZF1, NAA16, NAA25, NAA30, NAA35, NADSYN1, NAGS, NAP1L3, NAP1L4, NAT14, NAT8, NBR1, NCAM1, NCAM2, NCAN, NCCRP1, NCDN, NCKAP1, NCKAP5L, NCKIPSD, NCR1, NCSTN, NDFIP2, NDNF, NDUFA1, NDUFA11, NDUFA13, NDUFA7, NDUFA8, NDUFA9, NDUFAF4, NDUFAF8, NDUFB9, NDUFC1, NDUFV2, NECAB3, NECAP1, NECAP2, NECTIN4, NEK4, NELL2, NEU1, NEURL2, NFE2L3, NFKBID, NHLH1, NHLRC1, NHS, NICOL1, NIF3L1, NIPA2, NIPAL1, NKAIN2, NKG7, NKX2-1, NLGN3, NLN, NLRC5, NLRP11, NLRP7, NLRX1, NMBR, NME4, NME6, NOA1, NOD1, NOVA2, NOX3, NOX4, NOXA1, NPEPPS, NPHP1, NPL, NPR3, NPRL2, NPTX2, NPY, NRG3, NRM, NRP1, NRSN1, NRSN2, NSG2, NSUN6, NSUN7, NTF4, NTNG1, NTNG2, NTRK1, NUCB2, NUDT10, NUDT11, NUDT3, NUDT4, NUDT4B, NUDT5, NUDT7, NUMB, NUP210L, NXNL2, OAT, OAZ2, OCEL1, ODF2, ODF2L, OGA, OLFM3, OLFML2B, OLFML3, OMD, OR2C3, OR4N4, ORM1, ORM2, OSBPL5, OSBPL6, OSGEPL1, OSR2, OSTF1, OTULINL, OVOL1, OXGR1, OXLD1, OXR1, P2RX7, P3H1, PA2G4, PACS2, PAG1, PAGE4, PAICS, PAIP2, PAK3, PAK4, PANK2, PANX2, PAPSS2, PAQR4, PAQR5, PARD6A, PARD6G, PARP6, PARVB, PATJ, PATL1, PBLD, PBX4, PCDH10, PCDH17, PCDH20, PCDH8, PCDHA1, PCDHA11, PCDHA6, PCDHB14, PCDHB15, PCDHB3, PCED1B, PCF11, PCLAF, PCMTD2, PCNT, PCSK1N, PDCD2L, PDE4A, PDE4B, PDE6B, PDGFA, PDGFB, PDGFRB, PDHA1, PDHA2, PDLIM1, PDRG1, PDXDC1, PEMT, PET100, PEX1, PEX13, PEX14, PEX2, PFDN6, PGBD2, PGLYRP2, PGLYRP4, PGM1, PGM2L1, PHACTR1, PHF14, PHGR1, PHKB, PHLDA2, PHLPP2, PHOSPHO1, PHOSPHO2, PHYKPL, PI4KB, PIBF1, PICALM, PICK1, PIDD1, PIEZO2, PIGP, PIGZ, PIK3CG, PIK3R2, PIM3, PINLYP, PIP5KL1, PITPNM1, PIWIL4, PKD2, PKN3, PKP3, PKP4, PLA2G12B, PLA2G15, PLA2G4F, PLA2G7, PLA2R1, PLAC8, PLCH1, PLCXD1, PLCXD3, PLEK2, PLEKHA3, PLEKHA6, PLEKHA7, PLEKHG4, PLEKHG6, PLEKHH2, PLEKHH3, PLEKHS1, PLG, PLGLB1, PLGLB2, PLIN1, PLIN2, PLK4, PLOD1, PLPP2, PLPP3, PLPP5, PLSCR3, PLXNA3, PMAIP1, PMEPA1, PMFBP1, PMPCA, PMPCB, PNPLA1, PODXL2, POFUT1, POLB, POLL, POMT1, POPDC1, POU3F4, POU6F1, PPA1, PPCDC, PPEF1, PPFIA3, PPIB, PPIF, PPIP5K2, PPM1A, PPM1N, PPOX, PPP1R11, PPP1R15A, PPP1R15B, PPP1R21, PPP1R9A, PPP2R2A, PPP2R2B, PPP2R2D, PPP2R3A, PPP3CB, PPP3R1, PPP3R2, PRAF2, PRAM1, PRAP1, PRDX5, PREX2, PRF1, PRKAG1, PRKAR2A, PRKCE, PRKCQ, PRL, PRPS2, PRR15, PRR16, PRR4, PRRC1, PRRG1, PRRG4, PRRT2, PRSS2, PRSS3, PSAPL1, PSMB3, PSMB8, PSMD6, PSTK, PTCD1, PTCH1, PTGIS, PTGR2, PTGS1, PTGS2, PTK2, PTPN20, PTPN5, PTPN9, PTPRB, PTPRD, PTPRK, PTPRM, PTPRN, PTPRS, PUSL1, PXDC1, PXMP4, PYCR2, PYROXD2, QARS1, QNG1, QRSL1, QSOX1, QTRT1, R3HCC1, RAB11A, RAB11B, RAB11FIP1, RAB11FIP2, RAB11FIP5, RAB12, RAB14, RAB15, RAB20, RAB22A, RAB24, RAB25, RAB30, RAB33A, RAB36, RAB3B, RAB3D, RAB42, RAB5B, RAB5C, RAB6A, RAB6B, RAB6C, RAB6D, RABEPK, RABGGTB, RABL2A, RABL2B, RADX, RAET1E, RAET1G, RAMP2, RANBP6, RAPGEF3, RAPGEF4, RAPGEF6, RARRES2, RARS2, RASA2, RASA4, RASA4B, RASGEF1A, RASGRP1, RASL10B, RASSF10, RASSF7, RBP2, RBSN, RC3H2, RCAN1, RCBTB2, RDH5, RECK, REEP6, REG3A, REG3G, RELL2, RELN, RER1, REX1BD, RFK, RFT1, RGS16, RGS17, RGS18, RGS4, RHAG, RHBDD1, RHBDD2, RHBDF1, RHOBTB2, RHOBTB3, RHOF, RHOQ, RIC8B, RIGI, RILPL2, RINT1, RLIG1, RMND1, RND1, RNF135, RNF144A, RNF167, RNF24, RNF25, RNF31, RNF39, RNF8, RNPS1, ROBO4, ROS1, RPGR, RPL11, RPL32, RPL3L, RPRD1A, RPS12, RPS2, RPS26, RPS28, RPS6KC1, RRAS, RSU1, RTL1, RTN4R, RTP3, RUBCNL, RUFY1, RUMY1, RUMY2, RUMY3, RUMY4, RUNDC3A, RWDD4, RYK, RYR1, RYR3, S100A3, S100A4, S100B, S1PR1, S1PR2, S1PR4, SALL2, SAMD13, SAMD4A, SAMD4B, SAMD5, SAMD8, SAMTOR, SAPCD1, SARM1, SASS6, SAXO6, SBK3, SBSN, SBSPON, SCAMP1, SCAMP3, SCARA3, SCARB1, SCARB2, SCCPDH, SCEL, SCG3, SCLY, SCN9A, SCO2, SCPEP1, SCRN3, SCUBE3, SDCBP2, SDCCAG8, SDF2, SDF4, SDHAF1, SEC14L4, SEC22C, SEC23IP, SEC24A, SEC24C, SEC24D, SELL, SEMA3A, SEMA3D, SEMA4G, SEMA7A, SEPSECS, SEPTIN10, SEPTIN2, SERF1A, SERF1B, SERPINA1, SERPINA5, SERPINB1, SERPINB5, SERPINH1, SERTM1, SESTD1, SEZ6L, SFMBT2, SFXN4, SGCB, SGSM3, SH2B1, SH2B2, SH3BGRL, SH3D19, SH3RF1, SHANK1, SHC4, SHISAL1, SHOC1, SHPRH, SIK2, SIM1, SIRAL1, SIRPB1, SLAMF7, SLC12A1, SLC12A6, SLC13A3, SLC14A1, SLC15A3, SLC16A10, SLC16A2, SLC16A6, SLC16A7, SLC16A8, SLC17A1, SLC19A1, SLC1A4, SLC20A1, SLC22A4, SLC22A5, SLC23A2, SLC25A17, SLC25A20, SLC25A23, SLC25A3, SLC25A35, SLC25A46, SLC25A48, SLC26A11, SLC26A2, SLC26A9, SLC2A11, SLC2A12, SLC2A8, SLC30A1, SLC30A6, SLC33A2, SLC35A5, SLC35C1, SLC35D2, SLC35D3, SLC35D4, SLC35E1, SLC35E4, SLC35F2, SLC35H1, SLC37A4, SLC38A10, SLC38A2, SLC38A5, SLC39A13, SLC39A5, SLC39A9, SLC3A1, SLC40A1, SLC41A1, SLC43A3, SLC44A2, SLC44A5, SLC48A1, SLC49A4, SLC4A8, SLC51B, SLC5A1, SLC5A7, SLC60A2, SLC66A1, SLC66A3, SLC6A12, SLC6A13, SLC6A14, SLC6A16, SLC6A4, SLC6A6, SLC71A1, SLC7A11, SLC7A2, SLC9A2, SLC9A7, SLC9B1, SLCO1A2, SLIT1, SLIT3, SLITRK3, SLITRK6, SLX9, SMG5, SMIM11, SMIM17, SMIM22, SMIM3, SMIM5, SMIM7, SMIM8, SMUG1, SNAP91, SNAPIN, SNPH, SNX1, SNX17, SNX21, SNX24, SNX25, SNX31, SNX32, SNX6, SNX8, SOCS3, SP8, SP9, SPACDR, SPATA21, SPATA25, SPATA31G1, SPATA6, SPATA9, SPCS1, SPEG, SPHK2, SPICE1, SPIN4, SPINK4, SPINK5, SPN, SPNS1, SPOCK1, SPON2, SPOPL, SPP1, SPPL2A, SPRY1, SPRY4, SPRYD7, SPSB3, SQSTM1, SRCIN1, SREBF1, SRMS, SRR, SSH1, SSX2IP, ST3GAL5, ST6GALNAC5, ST7L, ST8SIA2, ST8SIA3, STAM, STARD5, STARD7, STEAP2, STEAP4, STK11IP, STK3, STK32A, STMN2, STMN4, STMND1, STOML1, STOML3, STPG3, STRIP2, STUM, STX10, STX11, STYK1, SUCLA2, SULT1B1, SULT1C4, SULT2B1, SUMF2, SUPV3L1, SUSD4, SUSD5, SUV39H2, SYBU, SYCE1L, SYNDIG1, SYNGR4, SYNJ2BP-COX16, SYT13, SYT14, SYT15, SYT16, SYT6, TACR2, TACSTD2, TAFAZZIN, TAMALIN, TAOK1, TAPT1, TARS3, TBC1D10A, TBC1D23, TBC1D24, TBC1D2B, TBC1D3, TBC1D31, TBC1D3B, TBC1D3C, TBC1D3D, TBC1D3E, TBC1D3F, TBC1D3G, TBC1D3H, TBC1D3I, TBC1D3K, TBC1D3L, TBC1D5, TBCEL, TBX4, TBX6, TBXAS1, TCEAL2, TCL1B, TCTN2, TDRD10, TEC, TECPR1, TEKT5, TELO2, TEX47, TFAM, TFEC, TFG, TFRC, TGFA, TGFB1I1, TGFB3, TGFBR1, TGFBR3, TGFBR3L, TGFBRAP1, THAP9, THBS1, THBS3, THEMIS2, THOP1, TIGD2, TIMM13, TIMP1, TIPE2, TIPE3, TIPRL, TLCD2, TLCD5, TLL1, TLR6, TM4SF18, TM4SF20, TM7SF2, TM9SF1, TM9SF3, TM9SF4, TMBIM1, TMBIM4, TMC8, TMCO4, TMED10, TMED3, TMEM102, TMEM106B, TMEM115, TMEM121B, TMEM123, TMEM126A, TMEM126B, TMEM129, TMEM132A, TMEM135, TMEM139, TMEM141, TMEM145, TMEM164, TMEM165, TMEM178A, TMEM178B, TMEM179, TMEM181, TMEM185A, TMEM185B, TMEM186, TMEM198, TMEM212, TMEM222, TMEM231, TMEM234, TMEM25, TMEM256, TMEM270, TMEM35A, TMEM39B, TMEM40, TMEM41B, TMEM44, TMEM52B, TMEM54, TMEM63B, TMEM68, TMEM80, TMEM86B, TMOD1, TMT1A, TMTC4, TNFRSF10D, TNFRSF19, TNFRSF25, TNFSF9, TNK1, TNNI2, TNPO3, TNS1, TOB2, TOP3B, TOP6BL, TOR1AIP2, TP53I3, TPK1, TPM4, TPRA1, TPRKB, TPST1, TPT1, TPTE, TPTE2, TRADD, TRAF1, TRAF3IP3, TRAK1, TRAM1L1, TRAM2, TRAPPC2L, TRAPPC3, TRAPPC4, TREX1, TRIM17, TRIM2, TRIM3, TRIM38, TRIM39, TRIM39-RPP21, TRIM47, TRIM51, TRIM55, TRIM61, TRIM62, TRIM71, TRIM9, TRIP10, TRIP11, TRIQK, TRIT1, TRMT61B, TRMU, TRNT1, TRPC4AP, TRPC7, TRPV2, TRUB1, TSC1, TSLIG3A, TSNAXIP1, TSPAN11, TSPAN14, TSR3, TSSK4, TTC39A, TTC7B, TTLL4, TTR, TUBG2, TUBGCP4, TUFT1, TUSC1, TUT4, TVP23A, TWF2, TXK, TXNIP, TYRP1, UBA6, UBASH3B, UBE3D, UBIAD1, UBL3, UBXN6, UCN, UCN2, UCP2, UFD1, UGP2, UGT3A1, UHMK1, ULBP3, UNC13B, UNC13D, UNC5A, UNC80, UNKL, UPF2, UQCRFS1, UQCRQ, USH1C, USO1, USP15, USP27X, USP4, USP6, USP9X, USP9Y, UTP25, UTS2B, VAMP4, VAMP7, VANGL1, VASN, VASP, VAT1L, VCAM1, VCAN, VCL, VCPKMT, VDAC2, VDAC3, VGF, VKORC1, VLDLR, VN1R1, VPS13B, VPS25, VPS26A, VPS35, VPS36, VPS37C, VPS37D, VPS4B, VPS51, VTCN1, VTI1A, VTI1B, VWA7, VWA8, WASHC2A, WASHC2C, WASHC3, WBP1, WDFY4, WDPCP, WDR37, WDR44, WDR47, WDR48, WDR54, WDR59, WDR72, WDR83, WDTC1, WHAMM, WNK2, WNK3, WNT10B, WNT4, WNT5B, XKR8, XKR9, XPNPEP1, YAE1, YARS2, YIF1B, YIPF5, YJEFN3, YJU2B, ZBTB3, ZBTB39, ZBTB8A, ZC2HC1A, ZC3H10, ZC3H7A, ZCCHC3, ZCCHC4, ZCCHC9, ZCWPW1, ZDHHC1, ZDHHC11, ZDHHC11B, ZDHHC17, ZDHHC24, ZDHHC7, ZFPL1, ZGRF1, ZIK1, ZNF132, ZNF138, ZNF19, ZNF211, ZNF215, ZNF229, ZNF230, ZNF266, ZNF365, ZNF395, ZNF429, ZNF433, ZNF469, ZNF496, ZNF511-PRAP1, ZNF530, ZNF541, ZNF564, ZNF616, ZNF620, ZNF624, ZNF625, ZNF644, ZNF682, ZNF687, ZNF747, ZNF766, ZNF772, ZNF813, ZNF846, ZNHIT3, ZPR1, ZSWIM6, ZSWIM7, ZYG11B

Column: pcbi.1007348.s008.xlsx-All_Cluster_Identities-L1
Caption: terms. Full lists of the proteins in each cluster are available as part of **S1 Data**  Full lists of the proteins in each cluster.(XLSX)  Click here for additional data file
Genes (90): AARS2, ADAMTS9, AK3, ALS2, ANKRD33B, ANKRD34C, ATP5PO, C18orf63, C6orf118, CCR7, CD63, CHCHD2, CLASP2, CMC4, COQ8B, COX16, COX6A1, COX6C, COX7A2L, DHTKD1, DRAM2, ETHE1, F7, FAM162A, FAM167A, FHIP1B, FMC1, FOCAD, FXYD2, GBF1, GCG, GHITM, GPC6, GRK6, GTPBP3, HADHA, HSPD1, IL11, IMMT, ISOC2, L2HGDH, LRP2, MACC1, MAPK11, MCCC2, MPC1, MRPL19, MRPL22, MRPL50, MRPS25, NAT14, NDUFA7, NDUFA8, NDUFAF4, NDUFAF8, NME4, NOD1, PMFBP1, PMPCA, PMPCB, PODXL2, PYCR2, RAB11FIP1, RADX, RMND1, SAMD13, SLC35F2, SLC37A4, SLC38A2, SLC39A9, SLC49A4, SLITRK3, SPPL2A, STK3, SUCLA2, SUV39H2, SYNJ2BP-COX16, THAP9, TM9SF4, TMCO4, TMEM106B, TMEM126B, TMEM132A, TRIM3, UBIAD1, YJEFN3, ZBTB3, ZDHHC17, ZIK1, ZNF211

Column: pcbi.1007348.s008.xlsx-All_Cluster_Identities-L2
Caption: terms. Full lists of the proteins in each cluster are available as part of **S1 Data**  Full lists of the proteins in each cluster.(XLSX)  Click here for additional data file
Genes (123): ABCD3, AGK, ANAPC13, APOE, ARL1, ARSB, ASAH2, ASAH2B, ASTN1, BCAS1, BCKDK, BLOC1S3, C19orf18, CAAP1, CAB39L, CHGA, CITED4, CNPY4, COG5, COL17A1, COL4A3, COL4A5, COLGALT1, DCP1A, DLK1, DPY19L4, EBAG9, EDC4, EEA1, FAF2, FAM228B, FAM3C, FGD6, FILIP1L, FKBP10, FRAT1, GALNT7, GDPD5, GFPT2, GNL1, GOLGA1, GORASP1, GORASP2, HBQ1, HFM1, HMGCS2, HPS3, ITPRIP, KCNQ5, KCNT2, KIAA0319L, KRT222, LAMTOR4, LANCL3, LRRC4, LSM14A, LSM14B, LY75, LYSET, MAIP1, MAN1A2, MAN2A1, MANEAL, MARVELD3, MIPEP, MPZL2, NAP1L3, NHLH1, NIPA2, NSUN6, NUCB2, PAGE4, PCSK1N, PDXDC1, PLIN2, PLPP5, POLB, POMT1, PPP2R3A, PRRG4, QSOX1, RAB20, RAB6A, RAB6B, RAB6C, RAB6D, RFK, RINT1, RSU1, SAMD5, SCAMP3, SCPEP1, SDF4, SLC30A6, SLC35E1, SLX9, SMIM5, SPATA25, SPCS1, SPNS1, SPOPL, SYBU, TAPT1, TFAM, THEMIS2, TM9SF1, TM9SF3, TMEM165, TMEM186, TMEM231, TMEM256, TMEM54, TMT1A, TMTC4, TRIM71, TRPC7, TYRP1, VAMP4, VDAC2, VPS26A, VPS35, WDR44, ZFPL1

Column: pcbi.1007348.s008.xlsx-All_Cluster_Identities-L3
Caption: terms. Full lists of the proteins in each cluster are available as part of **S1 Data**  Full lists of the proteins in each cluster.(XLSX)  Click here for additional data file
Genes (259): ABCB9, ABCG1, ABT1, ACAP1, ACE, ACOX3, ADAM19, ADAMTSL3, ADCY7, ADGRV1, AIG1, AMBRA1, AMH, ANKRD2, ANKRD6, APOL4, ARHGEF25, ARMH3, ARSD, ARV1, AZIN1, B3GAT1, BAMBI, BMP2, BPIFB2, BZW1, CACNB3, CALN1, CAMLG, CCDC146, CCDC74A, CCDC74B, CD14, CD24, CD68, CD74, CD82, CD99, CDKAL1, CEP250, CEP295NL, CEP350, CEP43, CERK, CFAP96, CHPT1, CLDN7, CLN6, CLPSL2, CNST, COL26A1, COL4A1, COL4A2, COL9A2, CPM, CRB1, CSAG1, CSAG2, CSAG3, CSF2, CSMD1, CSNK1G2, CTNS, CTSB, CTSC, CTSZ, CYP27C1, DAB1, DAG1, DERL3, DPT, DPY19L1, DYRK4, DZIP3, EDA, EDC3, EPOR, ESPN, FAM78B, FGFRL1, GABARAP, GABARAPL1, GALNT9, GCM1, GDI1, GJB3, GJB6, GPR137C, GPR180, GRAP, GRAPL, GRK2, GRK4, GSDMC, GSKIP, GUCY2C, GUSB, GYG1, HAVCR1, HDHD2, HECTD4, HLA-DPA1, HSD17B4, HTRA3, IL2RG, IL33R, INHA, INHBE, INMT, INPP4B, INSIG1, IRAK3, ISL2, ITIH4, ITIH5, KAT14, KCNRG, KISS1, KLHL12, KLK8, KLRC3, LAMP3, LCMT2, LRP1B, LRRC15, LRRC37A, LRRC37A2, LRRC37A3, LTB, LY96, LYL1, MAN1B1, MAP1LC3C, MAPK8IP3, MB21D2, MDK, MEMO1, MMD, MMRN2, MPO, MSH5, MSS51, MUC5AC, MYO16, MYT1L, NAA35, NDNF, NELL2, NEURL2, NKG7, NKX2-1, NPHP1, NRG3, ORM1, ORM2, OSBPL5, PAIP2, PANK2, PBLD, PCDHA6, PCDHB3, PCED1B, PCMTD2, PHGR1, PIBF1, PIGP, PIGZ, PLA2G7, PLEKHA6, PLEKHS1, PMEPA1, POU6F1, PPA1, PPM1N, RAB11A, RAB33A, RAB5B, RABL2A, RABL2B, RAET1G, RANBP6, RHOBTB3, RLIG1, RNF144A, ROS1, RPS28, RRAS, RUNDC3A, RYR3, S1PR2, SALL2, SBSN, SDCBP2, SEMA3A, SEMA4G, SEPSECS, SERTM1, SH2B1, SH3RF1, SIRPB1, SLAMF7, SLC14A1, SLC5A1, SLC71A1, SLC7A11, SLC9A7, SMG5, SMUG1, SNX1, SNX6, SPACDR, SPHK2, ST3GAL5, ST6GALNAC5, ST8SIA3, STK32A, SULT2B1, SUPV3L1, SUSD4, SYT13, SYT6, TBC1D3, TBC1D3B, TBC1D3C, TBC1D3D, TBC1D3E, TBC1D3F, TBC1D3G, TBC1D3H, TBC1D3I, TBC1D3K, TBC1D3L, TBXAS1, TGFB3, THBS3, TIPE2, TIPRL, TMEM102, TMEM115, TMEM123, TMEM164, TMEM234, TMEM39B, TMEM68, TRUB1, TSLIG3A, TXK, UBE3D, UCN2, USP6, VGF, VN1R1, VPS13B, VPS4B, WDR72, WNT5B, ZC3H10, ZNF215, ZNF469

Column: pcbi.1007348.s008.xlsx-All_Cluster_Identities-M1
Caption: terms. Full lists of the proteins in each cluster are available as part of **S1 Data**  Full lists of the proteins in each cluster.(XLSX)  Click here for additional data file
Genes (108): ABRAXAS1, ALPK1, AMER1, AMER3, ANKRD1, ARHGAP35, ARHGEF19, BAZ1B, BCAM, BEND4, BRD3, BRINP2, C8orf58, CENPB, CILK1, CLHC1, CNTNAP5, COIL, DISP1, DPH7, DTWD2, DZANK1, EVI5L, EXOSC1, FADS3, FERRY3, FGF14, FOXL2NB, GARIN5A, GATA4, GGT5, GPR155, HDAC10, HOXA4, HRG, INCA1, INTS7, KDM5D, LENG9, LGR4, LPIN1, LRRC26, LSM7, LYRM4, MATCAP1, MCIDAS, MED11, MED19, MED7, MSH3, NAA40, NCOA7, NECTIN2, NKD1, NOP10, NPAT, NR1D1, OPLAH, PHTF1, PLAGL1, PLXDC2, PML, POLR1H, PPM1M, PRDM8, QTGAL, RAD51B, RAE1, RASL11A, RASL11B, RORC, SBF1, SESN1, SH3BGRL3, SIRPB2, SLC35F4, SMS, SOWAHB, SP140, SPATA31H1, ST6GAL2, STRADB, TBC1D10C, TBX1, TFCP2L1, THRB, TLE2, TMEM177, TMEM31, TMEM37, TMOD2, TPPP3, TRIM27, TSACC, TYW5, UBAP1L, USP35, VENTX, VIRMA, WDR76, ZCCHC12, ZDHHC4, ZNF221, ZNF385B, ZNF410, ZNF514, ZNF57, ZNF77

Column: pcbi.1007348.s008.xlsx-All_Cluster_Identities-M2
Caption: terms. Full lists of the proteins in each cluster are available as part of **S1 Data**  Full lists of the proteins in each cluster.(XLSX)  Click here for additional data file
Genes (86): ADAMTS4, AKAP17A, ATXN7L3, BARD1, C12orf57, C5orf46, C6orf52, CCDC181, CCNJL, CDC25C, CRIP3, CRPPA, CYP4V2, DAZAP2, DLX2, DNAAF8, DPCD, DRP2, FAM107A, FAM227B, FBXL4, FBXO48, FEV, FNDC1, GPATCH8, GTF2H4, HP1BP3, HPD, HSF4, ILRUN, IQCK, JDP2, KDM6B, KIAA1328, KLHDC7A, LPAR1, LRRC8B, MAGEA4, MAML3, MAMSTR, MAPK14, MAST3, NAMPT, OSER1, PCP2, PHYHD1, PIKFYVE, PLA1A, PLEKHN1, POLR3B, POMP, PRDM7, PRKN, PUS7L, PYROXD1, RBM25, RFXAP, RIOK1, RTN2, SGK1, SHPK, SLC25A12, SLC2A4RG, SMC5, SNURF, SOHLH1, SON, SPINDOC, SPOCK2, SPTSSB, SRRM2, STYXL1, TAF5L, TMEM179B, VAX2, VPS72, WDR17, WRN, XAGE1A, XAGE1B, XYLB, ZCCHC17, ZNF527, ZNF528, ZNF584, ZNF695

Column: pcbi.1007348.s008.xlsx-Nucleolar_Rim_Cluster-Cluster_D1
Caption: terms. Full lists of the proteins in each cluster are available as part of **S1 Data**  Full lists of the proteins in each cluster.(XLSX)  Click here for additional data file
Genes (32): BMS1, BOP1, BPGM, CCDC136, DDX10, DDX47, EN1, ETV4, GPRIN3, HMGXB3, IQGAP3, LYAR, MAOB, MKI67, MNDA, NUCLEOLIN, OSMR, PDCD11, PNKP, PTMS, PUM3, RESF1, REXO4, RRP1B, RSL24D1, TNFAIP1, UBE2T, WDR3, ZNF146, ZNF593, ZNF800, ZSCAN1
